Gene lists read by software from the paper's tables and supplementary files (Rummagene). Names were converted to human gene symbols, whatever the organism studied; row order is not kept.

Genes (53): AGGF1, ALKBH1, ALKBH5, ALYREF, BCLAF1, CDC40, CHTOP, CNBP, CPSF3, CPSF4, CPSF7, CSTF2, DDX24, DDX59, DIS3L2, DKC1, DROSHA, EIF3B, EIF3D, EIF4G2, ELAVL1, FAM120A, FBL, G3BP1, HNRNPA1, IGF2BP1, ILF3, LARP4, METTL14, NIP7, NUDT16L1, NUDT21, PABPN1, PCBP1, PCBP2, PPIG, PPIL4, PRPF4, QKI, RBM15B, RBM47, RPS3, SAFB2, SF3B1, SF3B4, SLTM, SRSF7, SRSF9, SUPV3L1, TARDBP, UTP3, XRN2, YTHDF3
Column: 41467_2026_72351_MOESM13_ESM.xlsx-Figure6_h_S_Figure12-13-Unnamed_5

Paper: PMC13324433
